Paper: PMC10194044
Gene lists read by software from the paper's tables and supplementary files (Rummagene). Names were converted to human gene symbols, whatever the organism studied; row order is not kept.

Column: v1.xml-Table_3-Target_gene
Genes (6): GAPDH, HPRT1, MMP9, NGF, PLAT, TIMP1
